Source: Rummagene, which extracts columns of genes from supplementary tables. Genes are given as human symbols even where the study used another organism, and not in the table's order.

Genes (1097): AAK1, ABCC3, ABHD14B, ABI3, ABLIM3, ACAA1, ACAP1, ACAP2, ACOT9, ACRBP, ACSL1, ACTB, ACTG1, ACTN1, ACTR2, ADA, ADA2, ADAM17, ADGRE2, ADIPOR1, AGPAT1, AGTRAP, AHCTF1, AHNAK, AIF1, AIG1, AKAP19, ALDH2, ALDOA, ALOX12, ALOX5, ALOX5AP, AMD1, ANAPC16, ANKRD28, ANP32A, ANXA1, ANXA2, ANXA2R, ANXA5, ANXA6, AP1S2, AP2A1, AP2M1, APH1B, APLP2, APOBEC3G, APP, APRT, AQP10, ARF1, ARF6, ARHGAP15, ARHGAP18, ARHGAP6, ARHGDIB, ARHGEF1, ARL4A, ARL4C, ARL6IP5, ARPC1B, ARPC2, ARPC5, ARPC5L, ARRB2, ARRDC1, ASGR1, ATF3, ATF7IP2, ATG3, ATM, ATOX1, ATP1B3, ATP2A3, ATP2B1, ATP5F1B, ATP5F1D, ATP5MC2, ATP5ME, ATP5MF, ATP5MG, ATP5MJ, ATP5PD, ATP6V0B, ATP6V1F, ATP9A, BATF3, BBLN, BCL11B, BCL2A1, BCL2L1, BCLAF1, BEND2, BEX3, BID, BIN1, BIN2, BLVRB, BRI3, BTF3, BTG1, BTG2, BUB3, BUD31, C12orf57, C12orf75, C19orf33, C19orf38, C1QA, C1orf162, C1orf198, C3AR1, CA2, CALD1, CALHM6, CALM1, CALM3, CAMK1, CANX, CAP1, CAPG, CAPN1, CAPZA1, CAPZA2, CAPZB, CARD16, CARD19, CASP1, CASP3, CAST, CAVIN2, CCDC12, CCDC90B, CCL3, CCL5, CCND3, CCNG1, CCNL1, CCR1, CCR7, CCT3, CD14, CD151, CD163, CD2, CD226, CD247, CD27, CD300A, CD300C, CD300LF, CD302, CD3D, CD3E, CD3G, CD44, CD52, CD53, CD55, CD6, CD68, CD69, CD7, CD74, CD79B, CD83, CD8A, CD8B, CD9, CD93, CD96, CD99, CDA, CDC25B, CDC42EP3, CDKN1C, CDKN2D, CEBPB, CEBPD, CERS2, CFD, CFP, CHCHD10, CHMP1B, CHP1, CIAO2A, CIMAP1B, CIRBP, CKB, CKLF, CLDN5, CLEC12A, CLEC1B, CLEC2B, CLEC4A, CLEC4E, CLEC7A, CLIC4, CLK1, CLTC, CLU, CMIP, CMPK1, CMTM5, CNBP, CNN2, CNPY3, CNST, COMMD6, COMMD7, COMMD8, CORO1C, COTL1, COX4I1, COX7B, COX8A, CPVL, CRIP1, CRTAP, CSF1R, CSF3R, CST3, CST7, CSTA, CTNNB1, CTSA, CTSB, CTSC, CTSD, CTSH, CTSL, CTSS, CTSW, CTSZ, CTTN, CUX1, CX3CR1, CXCL16, CXCL8, CXCR4, CYB5R1, CYB5R3, CYBA, CYBB, CYFIP2, CYP1B1, CYRIA, CYSLTR1, CYTH4, CYTIP, DAB2, DAPP1, DBI, DDIT4, DDX21, DDX3X, DDX5, DECR1, DEDD2, DENND2D, DERA, DMTN, DMXL2, DNAJA1, DNAJB1, DNAJB6, DNASE2, DPYSL2, DRAP1, DUSP1, DUSP2, DUSP6, DYNLL1, EEF1A1, EEF1B2, EEF1D, EEF2, EFHD2, EHBP1L1, EIF2AK1, EIF3A, EIF3F, EIF3H, EIF4A1, EIF4A2, EIF4B, EIF4EBP1, EIF4G2, EIF6, ELOB, EMC3, EMP3, ENKUR, ENY2, EPSTI1, EREG, ERGIC1, ERP29, ERP44, ESAM, ETF1, ETFA, ETS1, EVI2A, EVI2B, EVL, EZR, F11R, F13A1, F2R, FAM110A, FAM120A, FAM89B, FAU, FAXDC2, FBP1, FBXL5, FBXO6, FCAR, FCGR1A, FCGR3A, FCGRT, FCN1, FERMT3, FFAR2, FGD2, FGL2, FGR, FHL1, FIBP, FKBP11, FKBP1A, FKBP8, FLNA, FLT3LG, FMNL1, FOS, FOSB, FOSL2, FOXP1, FPR1, FRMD3, FRMD4B, FSTL1, FTH1, FTL, FYN, G0S2, GABARAP, GABARAPL1, GABARAPL2, GADD45A, GAPDH, GAS2L1, GAS7, GASK1B, GBP1, GBP2, GCA, GCC2, GCH1, GDI2, GET1, GFI1B, GIMAP1, GIMAP5, GIMAP7, GLA, GLIPR1, GLIPR2, GLRX, GMPR, GNAI2, GNAS, GNAZ, GNB2, GNB5, GNG11, GNG5, GP1BA, GP6, GP9, GPBAR1, GPCPD1, GPR65, GPX1, GPX4, GRAP2, GRN, GSN, GSTO1, GSTP1, GTPBP2, GUCY1B1, GYG1, GYPC, GZMA, GZMH, GZMM, H1-2, H2AC11, H2AC6, H2AC8, H2AJ, H2BC11, H2BC12, H2BC21, H2BC5, H3-3A, HACD4, HBA1, HCLS1, HDDC2, HEBP2, HEMGN, HES4, HEXB, HEXIM2, HGD, HIF1A, HIGD2A, HINT1, HK1, HLA-A, HLA-DMA, HLA-DMB, HLA-DPB1, HLA-DQA1, HLA-DQB1, HLA-DRA, HLA-DRB1, HLA-DRB5, HLA-E, HM13, HMG20B, HMGB1, HMGB2, HMGN1, HMOX1, HNMT, HNRNPA0, HNRNPA1, HNRNPD, HNRNPDL, HNRNPR, HNRNPU, HOPX, HSBP1, HSD17B11, HSH2D, HSP90AB1, HSPA8, HSPE1, ICAM2, ICAM3, ICAM4, ID1, ID2, IER2, IER3, IER5, IFI27L2, IFI30, IFI44L, IFI6, IFIT1, IFIT3, IFITM1, IFITM2, IFITM3, IFNGR2, IGSF6, IKBKG, IL10RA, IL10RB, IL13RA1, IL16, IL1B, IL2RG, IL32, IL7R, ILK, IMPDH1, INF2, IQGAP1, IRAK3, IRF2BP2, IRF7, IRS2, ISCA1, ISG20, ITGA2B, ITGAM, ITGB1, ITGB2, ITGB3, ITGB7, ITM2A, ITM2B, IVNS1ABP, JAML, JMJD1C, JPT1, JUN, JUNB, JUND, KCNA5, KCTD12, KDM6B, KIF2A, KIFC3, KLF10, KLF11, KLF2, KLF3, KLF4, KLF6, KLRB1, KYNU, LAMTOR1, LAMTOR2, LAMTOR4, LAPTM5, LAT, LBH, LCK, LCN2, LCP1, LDHB, LDLRAP1, LEF1, LEPROT, LEPROTL1, LGALS1, LGALS12, LGALS2, LGALS3, LGALS9, LGALSL, LILRA2, LILRA3, LILRB1, LILRB2, LIMS1, LITAF, LMNA, LPAR6, LRRC25, LRRFIP1, LTA4H, LTB, LTBP1, LY6G6F, LY86, LY96, LYN, LYPLAL1, LYZ, MACROH2A1, MAFB, MAP2K3, MAP3K2, MAP3K7CL, MAP3K8, MAPKAPK3, MARCKS, MARCKSL1, MAX, MCL1, MCOLN1, MEF2C, MEIS1, MEPCE, METTL9, MFSD1, MGAT1, MGAT4A, MGLL, MGST1, MGST2, MGST3, MICOS10, MIDN, MINDY1, MKRN1, MLH3, MMD, MMRN1, MNDA, MOB3A, MPEG1, MPHOSPH8, MPIG6B, MPP1, MRPL23, MRPL52, MS4A4A, MS4A6A, MS4A7, MSN, MSRB1, MT-CO1, MT-CO2, MT-CO3, MT-ND3, MT-ND4, MT-ND5, MT2A, MTDH, MTSS1, MYADM, MYCT1, MYH9, MYL12A, MYL6, MYL9, MYLK, MYO1G, MZT2A, NAAA, NACA, NAIP, NAMPT, NAP1L1, NAPRT, NBEAL1, NBPF10, NCF1, NCF2, NCK2, NCOA4, NDUFA3, NDUFA6, NDUFAB1, NDUFAF3, NDUFB1, NDUFB2, NDUFB7, NDUFS3, NEURL1, NEXN, NFKBIA, NFKBIZ, NICOL1, NINJ1, NOP10, NOP53, NOSIP, NOTCH2, NPC2, NPM1, NR4A1, NR4A2, NRGN, NSD3, NT5C3A, NUCLEOLIN, NUMB, NUP214, NUTF2, OAS1, OAS2, OAZ1, OCIAD2, ODC1, ODF2L, OGFRL1, OS9, OSCAR, OST4, OTUD1, P2RX1, PACSIN2, PADI4, PAG1, PAIP2, PARK7, PARVB, PBX1, PBXIP1, PCBP1, PCGF5, PCSK7, PDCD10, PDCD4, PDE5A, PDLIM1, PDZK1IP1, PEBP1, PEPD, PF4, PF4V1, PFDN5, PFN1, PGK1, PGLS, PGRMC1, PHACTR1, PHF1, PIK3IP1, PILRA, PIM2, PIP4K2A, PIP4P2, PJA2, PKM, PLA2G12A, PLAAT4, PLAUR, PLBD1, PLEK, PLP2, PLSCR1, PNISR, PNMA1, PNRC1, POLD4, POLE4, POLR2F, POLR2K, POLR2L, PPBP, PPDPF, PPM1A, PPM1G, PPP1R14A, PPP1R15B, PPT1, PRAM1, PRDX2, PRDX3, PRDX6, PRELID1, PRKAR2B, PRKCH, PROS1, PRPF38B, PRR13, PRUNE1, PSAP, PSMB10, PSMB3, PSMB9, PSMC5, PSTPIP2, PTCRA, PTGES3, PTGIR, PTGS1, PTMA, PTPN18, PTPN6, PTPRCAP, PTPRE, PYCARD, PYCR2, QKI, R3HDM4, RAB11A, RAB11FIP1, RAB24, RAB27B, RAB32, RAB37, RAB5IF, RAC1, RAC2, RACK1, RAP1B, RASAL3, RASGEF1B, RASGRP2, RASSF2, RBBP6, RBMS1, RBP7, RCAN3, RDH11, RESF1, RGS1, RGS10, RGS18, RGS19, RGS2, RGS21, RHOC, RHOH, RIN3, RNASE2, RNASE6, RNASET2, RNF11, RNF125, RNF126, RNF130, RNF144B, RORA, RPA1, RPL10, RPL10A, RPL11, RPL13, RPL13A, RPL14, RPL15, RPL17, RPL18, RPL19, RPL21, RPL23A, RPL27A, RPL28, RPL3, RPL30, RPL31, RPL35A, RPL36A, RPL36AL, RPL39, RPL4, RPL41, RPL5, RPL6, RPL7A, RPL9, RPLP0, RPLP1, RPLP2, RPS10, RPS11, RPS12, RPS13, RPS15, RPS15A, RPS16, RPS18, RPS19, RPS2, RPS20, RPS21, RPS23, RPS24, RPS25, RPS27, RPS27A, RPS27L, RPS29, RPS3, RPS3A, RPS4X, RPS5, RPS6, RPS7, RPS8, RPS9, RPSA, RPSA2, RSAD2, RSU1, RUFY1, RXRA, S100A10, S100A11, S100A12, S100A4, S100A6, S100A8, S100A9, S1PR4, SAMD3, SAMHD1, SAP18, SARAF, SAT1, SAT2, SAV1, SCAF11, SCFD2, SCIMP, SCN1B, SCO2, SCPEP1, SDCBP, SDHB, SDHC, SEC11A, SEC61B, SEC61G, SECTM1, SELENOT, SELL, SELP, SELPLG, SEPTIN1, SEPTIN5, SEPTIN7, SERF2, SERPINA1, SERPINA11, SERTAD2, SF3B6, SGK1, SH3BGRL, SH3BGRL2, SH3BGRL3, SIAH2, SIDT2, SIGLEC10, SIK1, SIRPB1, SKAP1, SLA2, SLC10A3, SLC2A6, SLC38A1, SLC39A3, SLC40A1, SLC43A2, SLC7A7, SLIRP, SMCO4, SMIM5, SMOX, SNAP23, SNCA, SNN, SNRPD2, SNRPE, SNRPG, SNX10, SNX18, SNX21, SNX3, SOD1, SOD2, SP100, SP110, SPARC, SPG21, SPI1, SPINT2, SPN, SPNS1, SPOCD1, SPOCK2, SPX, SQSTM1, SRGN, SRI, SRSF10, SRSF3, SRSF7, SSR2, SSX2IP, STAT1, STK17A, STK17B, STOM, STON2, STX10, STXBP2, SULT1A1, SUN2, SUPT4H1, SVIP, SWI5, SYNGR2, SYTL4, TACC3, TAGLN, TAGLN2, TAL1, TALDO1, TAX1BP3, TBC1D10C, TBC1D8, TBCA, TBXA2R, TBXAS1, TCF7, TCF7L2, TCIRG1, TDRP, TECR, TESC, TGFB1, TGFBI, TGOLN2, TIMP1, TIMP2, TKT, TLE5, TLK1, TLN1, TLR2, TMBIM1, TMC6, TMC8, TMCC2, TMEM140, TMEM167A, TMEM176B, TMEM205, TMEM243, TMEM40, TMEM50A, TMEM59, TMEM91, TMPO, TMSB10, TMSB4X, TNFAIP2, TNFAIP3, TNFRSF1A, TNFSF10, TNFSF13B, TNFSF4, TNNC2, TOB1, TPI1, TPM1, TPM3, TPM4, TPP1, TPPP3, TPST2, TPT1, TRAF3IP3, TRAPPC1, TRAPPC3L, TRAT1, TREM1, TREML1, TRIB1, TRIM58, TSC22D1, TSG101, TSPAN13, TSPAN9, TSPO, TSTD1, TUBA1B, TUBA1C, TUBA4A, TUBA8, TUBB1, TXN, TYMP, TYROBP, UBA52, UBA7, UBAC2, UBB, UBE2D1, UBE2E3, UBL4A, UNC119, UQCRH, USF2, USP3, UTRN, UXS1, VAMP2, VAMP8, VASP, VCAN, VCL, VDAC3, VIM, VMA21, VMA22, VMP1, WARS1, WBP2, WDR1, WDR74, WIPF1, WIPI1, WSB1, XPNPEP1, YBX1, YPEL5, YWHAB, YWHAH, ZAP70, ZC3HAV1, ZCCHC17, ZEB2, ZFAND5, ZFP36, ZFP36L1, ZFP36L2, ZNF185, ZNF331, ZNF438, ZNF703, ZNF706
Column: 41598_2025_93872_MOESM4_ESM.xlsx-1327_DEGs-Unnamed_0

Genes (1200): AAK1, ABCC3, ABHD14B, ABI3, ABLIM3, ACAA1, ACAP1, ACAP2, ACOT9, ACRBP, ACSL1, ACTB, ACTG1, ACTN1, ACTR2, ADA, ADA2, ADAM17, ADGRE2, ADIPOR1, ADISSP, AGPAT1, AGTRAP, AHCTF1, AHNAK, AIF1, AIG1, AKAP19, ALDH2, ALDOA, ALOX12, ALOX5, ALOX5AP, AMD1, ANAPC16, ANKRD28, ANP32A, ANXA1, ANXA2, ANXA2R, ANXA5, ANXA6, AP1S2, AP2A1, AP2M1, APH1B, APLP2, APOBEC3A, APOBEC3G, APP, APRT, AQP10, ARF1, ARF6, ARHGAP15, ARHGAP18, ARHGAP6, ARHGDIB, ARHGEF1, ARL4A, ARL4C, ARL6IP4, ARL6IP5, ARPC1B, ARPC2, ARPC3, ARPC5, ARPC5L, ARRB2, ARRDC1, ASGR1, ATF3, ATF7IP2, ATG3, ATM, ATOX1, ATP1B3, ATP2A3, ATP2B1, ATP5F1B, ATP5F1D, ATP5MC2, ATP5ME, ATP5MF, ATP5MG, ATP5MJ, ATP5MK, ATP5PD, ATP6V0B, ATP6V1F, ATP9A, BATF3, BBLN, BCL11B, BCL2A1, BCL2L1, BCLAF1, BEND2, BEX3, BID, BIN1, BIN2, BLOC1S1, BLVRB, BRI3, BST2, BTF3, BTF3L4, BTG1, BTG2, BUB3, BUD31, C12orf57, C12orf75, C19orf33, C19orf38, C1QA, C1orf162, C1orf198, C3AR1, C5AR1, CA2, CALD1, CALHM6, CALM1, CALM2, CALM3, CAMK1, CANX, CAP1, CAPG, CAPN1, CAPZA1, CAPZA2, CAPZB, CARD16, CARD19, CASP1, CASP3, CAST, CAVIN2, CCDC12, CCDC90B, CCL3, CCL5, CCND3, CCNG1, CCNL1, CCR1, CCR7, CCT3, CD14, CD151, CD163, CD2, CD226, CD247, CD27, CD300A, CD300C, CD300E, CD300LF, CD302, CD37, CD3D, CD3E, CD3G, CD44, CD48, CD52, CD53, CD55, CD6, CD68, CD69, CD7, CD74, CD79B, CD83, CD86, CD8A, CD8B, CD9, CD93, CD96, CD99, CDA, CDC25B, CDC42EP3, CDKN1C, CDKN2D, CEBPB, CEBPD, CERS2, CFD, CFP, CHCHD10, CHCHD2, CHMP1B, CHP1, CIAO2A, CIMAP1B, CIRBP, CKB, CKLF, CLDN5, CLEC12A, CLEC1B, CLEC2B, CLEC4A, CLEC4E, CLEC7A, CLIC4, CLK1, CLTC, CLU, CMIP, CMPK1, CMTM5, CNBP, CNIH4, CNN2, CNPY3, CNST, COMMD6, COMMD7, COMMD8, CORO1A, CORO1C, COTL1, COX4I1, COX5A, COX5B, COX7A2, COX7B, COX7C, COX8A, CPPED1, CPVL, CRIP1, CRTAP, CSF1R, CSF3R, CST3, CST7, CSTA, CSTB, CTNNB1, CTSA, CTSB, CTSC, CTSD, CTSH, CTSL, CTSS, CTSW, CTSZ, CTTN, CUX1, CX3CR1, CXCL16, CXCL8, CXCR4, CYB5R1, CYB5R3, CYBA, CYBB, CYFIP2, CYP1B1, CYRIA, CYRIB, CYSLTR1, CYTH4, CYTIP, DAB2, DAPP1, DBI, DDIT4, DDX21, DDX3X, DDX5, DECR1, DEDD2, DENND10, DENND2D, DERA, DMTN, DMXL2, DNAJA1, DNAJB1, DNAJB6, DNASE2, DPYSL2, DRAP1, DUSP1, DUSP2, DUSP6, DYNLL1, EEF1A1, EEF1B2, EEF1D, EEF2, EFHD2, EHBP1L1, EIF2AK1, EIF3A, EIF3E, EIF3F, EIF3H, EIF3L, EIF4A1, EIF4A2, EIF4B, EIF4EBP1, EIF4G2, EIF6, ELOB, EMC3, EMP3, ENKUR, ENY2, EPSTI1, EREG, ERGIC1, ERH, ERP29, ERP44, ESAM, ETF1, ETFA, ETS1, EVI2A, EVI2B, EVL, EZR, F11R, F13A1, F2R, FAM110A, FAM120A, FAM89B, FAU, FAXDC2, FBP1, FBXL5, FBXO6, FCAR, FCER1G, FCGR1A, FCGR3A, FCGRT, FCN1, FERMT3, FFAR2, FGD2, FGL2, FGR, FHL1, FIBP, FKBP11, FKBP1A, FKBP8, FLNA, FLT3LG, FMNL1, FOS, FOSB, FOSL2, FOXP1, FPR1, FRMD3, FRMD4B, FSTL1, FTH1, FTL, FYN, G0S2, GABARAP, GABARAPL1, GABARAPL2, GADD45A, GAPDH, GAS2L1, GAS7, GASK1B, GBP1, GBP2, GCA, GCC2, GCH1, GDI2, GET1, GFI1B, GIMAP1, GIMAP4, GIMAP5, GIMAP7, GLA, GLIPR1, GLIPR2, GLRX, GMFG, GMPR, GNAI2, GNAS, GNAZ, GNB2, GNB5, GNG11, GNG5, GP1BA, GP6, GP9, GPBAR1, GPCPD1, GPR65, GPX1, GPX4, GRAP2, GRINA, GRN, GSN, GSTO1, GSTP1, GTPBP2, GUCY1B1, GYG1, GYPC, GZMA, GZMH, GZMM, H1-2, H2AC11, H2AC6, H2AC8, H2AJ, H2BC11, H2BC12, H2BC21, H2BC5, H3-3A, HACD4, HBA1, HCK, HCLS1, HDDC2, HEBP2, HEMGN, HES4, HEXB, HEXIM2, HGD, HIF1A, HIGD2A, HINT1, HK1, HLA-A, HLA-C, HLA-DMA, HLA-DMB, HLA-DPA1, HLA-DPB1, HLA-DQA1, HLA-DQB1, HLA-DRA, HLA-DRB1, HLA-DRB5, HLA-E, HM13, HMG20B, HMGB1, HMGB2, HMGN1, HMGN2, HMOX1, HNMT, HNRNPA0, HNRNPA1, HNRNPD, HNRNPDL, HNRNPR, HNRNPU, HOPX, HSBP1, HSD17B11, HSH2D, HSP90AB1, HSPA8, HSPE1, ICAM2, ICAM3, ICAM4, ID1, ID2, IER2, IER3, IER5, IFI27L2, IFI30, IFI35, IFI44L, IFI6, IFIT1, IFIT3, IFITM1, IFITM2, IFITM3, IFNGR2, IGSF6, IKBKG, IL10RA, IL10RB, IL13RA1, IL16, IL1B, IL2RG, IL32, IL7R, ILK, IMPDH1, INF2, IQGAP1, IRAK3, IRF2BP2, IRF7, IRS2, ISCA1, ISG15, ISG20, ITGA2B, ITGAM, ITGB1, ITGB2, ITGB3, ITGB7, ITM2A, ITM2B, IVNS1ABP, JAML, JMJD1C, JPT1, JUN, JUNB, JUND, KCTD12, KDM6B, KIF2A, KIFC3, KLF10, KLF11, KLF2, KLF3, KLF4, KLF6, KLRB1, KYNU, LAMTOR1, LAMTOR2, LAMTOR4, LAMTOR5, LAPTM4A, LAPTM5, LAT, LBH, LCK, LCN2, LCP1, LDHB, LDLRAP1, LEF1, LEPROT, LEPROTL1, LGALS1, LGALS12, LGALS2, LGALS3, LGALS9, LGALSL, LILRA2, LILRA3, LILRA5, LILRB1, LILRB2, LIMD2, LIMS1, LITAF, LMNA, LPAR6, LRRC25, LRRFIP1, LST1, LTA4H, LTB, LTBP1, LY6E, LY6G6F, LY86, LY96, LYN, LYPLAL1, LYST, LYZ, MACROH2A1, MAFB, MAP2K3, MAP3K2, MAP3K7CL, MAP3K8, MAPKAPK3, MARCKS, MARCKSL1, MAX, MCL1, MCOLN1, MEF2C, MEIS1, MEPCE, METTL9, MFSD1, MGAT1, MGAT4A, MGLL, MGST1, MGST2, MGST3, MICOS10, MIDN, MINDY1, MKRN1, MLH3, MMD, MMRN1, MNDA, MOB3A, MPEG1, MPHOSPH8, MPIG6B, MPP1, MRPL23, MRPL52, MS4A4A, MS4A6A, MS4A7, MSN, MSRB1, MT-CO1, MT-CO2, MT-CO3, MT-ND3, MT-ND4, MT-ND5, MT2A, MTDH, MTSS1, MYADM, MYCT1, MYD88, MYH9, MYL12A, MYL6, MYL9, MYLK, MYO1F, MYO1G, MZT2A, NAA38, NAAA, NACA, NAGK, NAIP, NAMPT, NAP1L1, NAPRT, NBEAL1, NBPF10, NCF1, NCF2, NCK2, NCOA4, NDUFA13, NDUFA3, NDUFA6, NDUFAB1, NDUFAF3, NDUFB1, NDUFB2, NDUFB5, NDUFB7, NDUFS3, NDUFS6, NEURL1, NEXN, NFKBIA, NFKBIZ, NICOL1, NINJ1, NOP10, NOP53, NOSIP, NOTCH2, NPC2, NPM1, NR4A1, NR4A2, NRGN, NSD3, NT5C3A, NUCLEOLIN, NUDT16, NUMB, NUP214, NUTF2, OAS1, OAS2, OAZ1, OCIAD2, ODC1, ODF2L, OGFRL1, OS9, OSCAR, OST4, OTUD1, P2RX1, PACSIN2, PADI4, PAG1, PAIP2, PARK7, PARVB, PBX1, PBXIP1, PCBP1, PCGF5, PCSK7, PDCD10, PDCD4, PDE5A, PDLIM1, PDZK1IP1, PEBP1, PEPD, PF4, PF4V1, PFDN5, PFN1, PGAM1, PGK1, PGLS, PGRMC1, PHACTR1, PHF1, PIK3IP1, PILRA, PIM2, PIP4K2A, PIP4P2, PKM, PLA2G12A, PLAAT4, PLAC8, PLAUR, PLBD1, PLEK, PLP2, PLSCR1, PNISR, PNMA1, PNRC1, POLD4, POLE4, POLR2F, POLR2K, POLR2L, POMP, POU2F2, PPBP, PPDPF, PPM1A, PPM1G, PPP1R14A, PPP1R15B, PPT1, PRAM1, PRDX1, PRDX2, PRDX3, PRDX6, PRELID1, PRKAR2B, PRKCH, PROS1, PRPF38B, PRR13, PRUNE1, PSAP, PSMA4, PSMB10, PSMB3, PSMB9, PSMC5, PSME1, PSME2, PSTPIP2, PTCRA, PTGES3, PTGIR, PTGS1, PTMA, PTPN18, PTPN6, PTPRC, PTPRCAP, PTPRE, PYCARD, PYCR2, QKI, R3HDM4, RAB11A, RAB11FIP1, RAB24, RAB27B, RAB32, RAB37, RAB5IF, RAC1, RAC2, RACK1, RAP1B, RASAL3, RASGEF1B, RASGRP2, RASSF2, RBBP6, RBMS1, RBP7, RCAN3, RDH11, RESF1, RGS1, RGS10, RGS18, RGS19, RGS2, RHOB, RHOC, RHOG, RHOH, RIN3, RNASE2, RNASE6, RNASET2, RNF11, RNF125, RNF126, RNF13, RNF130, RNF144B, RNF149, RNH1, RORA, RPA1, RPL10, RPL10A, RPL11, RPL12, RPL13, RPL13A, RPL14, RPL15, RPL17, RPL18, RPL18A, RPL19, RPL21, RPL22, RPL23, RPL23A, RPL24, RPL26, RPL27, RPL27A, RPL28, RPL29, RPL3, RPL30, RPL31, RPL32, RPL34, RPL35, RPL35A, RPL36, RPL36A, RPL36AL, RPL37, RPL37A, RPL38, RPL39, RPL4, RPL41, RPL5, RPL6, RPL7, RPL7A, RPL8, RPL9, RPLP0, RPLP1, RPLP2, RPS10, RPS11, RPS12, RPS13, RPS14, RPS15, RPS15A, RPS16, RPS18, RPS19, RPS2, RPS20, RPS21, RPS23, RPS24, RPS25, RPS27, RPS27A, RPS27L, RPS28, RPS29, RPS3, RPS3A, RPS4X, RPS5, RPS6, RPS7, RPS8, RPS9, RPSA, RPSA2, RSAD2, RSU1, RUFY1, RXRA, S100A10, S100A11, S100A12, S100A4, S100A6, S100A8, S100A9, S1PR4, SAMD3, SAMHD1, SAMSN1, SAP18, SARAF, SAT1, SAT2, SAV1, SCFD2, SCIMP, SCN1B, SCO2, SCPEP1, SDCBP, SDHB, SDHC, SEC11A, SEC61B, SEC61G, SECTM1, SELENOT, SELL, SELP, SELPLG, SEPTIN1, SEPTIN5, SEPTIN7, SERF2, SERPINA1, SERTAD2, SF3B6, SGK1, SH3BGRL, SH3BGRL2, SH3BGRL3, SIAH2, SIDT2, SIGLEC10, SIK1, SIRPB1, SKAP1, SLA2, SLC10A3, SLC11A1, SLC25A6, SLC2A6, SLC31A2, SLC38A1, SLC39A3, SLC40A1, SLC43A2, SLC7A7, SLIRP, SMCO4, SMIM5, SMOX, SNAP23, SNCA, SNN, SNRPB, SNRPD2, SNRPE, SNRPG, SNX10, SNX18, SNX2, SNX3, SOD1, SOD2, SP100, SP110, SPARC, SPG21, SPI1, SPINT2, SPN, SPNS1, SPOCD1, SPOCK2, SPX, SQSTM1, SRGN, SRI, SRSF10, SRSF3, SRSF7, SSR2, SSR3, SSX2IP, STAT1, STK17A, STK17B, STOM, STON2, STX10, STXBP2, SULT1A1, SUN2, SUPT4H1, SVIP, SWI5, SYNGR2, SYTL1, SYTL4, TACC3, TAGLN, TAGLN2, TAL1, TALDO1, TAX1BP3, TBC1D10C, TBC1D8, TBCA, TBXA2R, TBXAS1, TCF7, TCF7L2, TCIRG1, TDRP, TECR, TESC, TGFB1, TGFBI, TGOLN2, THEMIS2, TIMP1, TIMP2, TKT, TLE5, TLK1, TLN1, TLR2, TMBIM1, TMC6, TMC8, TMCC2, TMEM140, TMEM167A, TMEM176B, TMEM205, TMEM243, TMEM40, TMEM50A, TMEM59, TMEM91, TMPO, TMSB10, TMSB4X, TNFAIP2, TNFAIP3, TNFRSF1A, TNFRSF1B, TNFSF10, TNFSF13B, TNFSF4, TNNC2, TOB1, TOMM7, TPI1, TPM1, TPM3, TPM4, TPP1, TPPP3, TPST2, TPT1, TRAF3IP3, TRAPPC1, TRAPPC3L, TRAT1, TREM1, TREML1, TREX1, TRIB1, TRIM58, TSC22D1, TSG101, TSPAN13, TSPAN9, TSPO, TSTD1, TUBA1A, TUBA1B, TUBA1C, TUBA4A, TUBA8, TUBB1, TXN, TYMP, TYROBP, UBA52, UBA7, UBAC2, UBB, UBE2D1, UBE2E3, UBE2L6, UBL4A, UNC119, UNC93B1, UQCRB, UQCRC1, UQCRH, UQCRQ, USF2, USP3, UTRN, UXS1, VAMP2, VAMP5, VAMP8, VASP, VCAN, VCL, VDAC3, VIM, VMA21, VMA22, VMP1, VPS29, VPS35, VSIR, WARS1, WBP2, WDR1, WDR74, WIPF1, WIPI1, WSB1, XAF1, XPNPEP1, YBX1, YPEL5, YWHAB, YWHAH, ZAP70, ZC3HAV1, ZCCHC17, ZEB2, ZFAND5, ZFP36, ZFP36L1, ZFP36L2, ZNF185, ZNF331, ZNF438, ZNF703, ZNF706
Column: 41598_2025_93872_MOESM4_ESM.xlsx-1327_DEGs-gene

Genes (924): AARS1, ABCB9, ACADVL, ACO2, ACP5, ACSS1, ACTG1, ADA, ADA2, ADI1, ADRM1, ADSL, AHNAK, AIF1, AIM2, AK3, AKR1A1, AKR1C3, ALDH1A1, ALG1, ALG3, ALG5, AMD1, ANAPC11, ANKRD28, ANP32B, ANXA1, ANXA11, ANXA5, AP3D1, APEX1, APOBEC3B, APOBEC3C, APOBEC3G, AQP3, ARF1, ARF4, ARFGAP3, ARL2, ARL6IP1, ARMCX3, ARMH1, ARPC1B, ARPC5L, ARRB2, ARSA, ATF4, ATF5, ATOX1, ATP5F1A, ATP5F1B, ATP5F1C, ATP5MC1, ATP5MC2, ATP5MC3, ATP5ME, ATP5MF, ATP5MG, ATP5MK, ATP5PF, ATP6V0B, ATP8B4, ATRAID, AUP1, AURKAIP1, B2M, B4GALT3, BAALC, BAK1, BANK1, BCKDK, BCL11B, BCL2A1, BCL7A, BEX3, BEX4, BID, BIK, BIRC3, BLK, BLVRB, BSG, BST2, BTF3, BTG1, BUD23, BZW2, C12orf75, C12orf76, C1orf162, CALCOCO2, CALHM6, CALM1, CALM3, CALR, CALU, CAMLG, CANX, CAPG, CAPZA2, CASP2, CASP3, CAT, CAV1, CCDC167, CCDC32, CCDC50, CCNC, CCNG1, CCPG1, CCR10, CCR7, CCT2, CCT4, CCT6A, CCT8, CD164, CD2, CD22, CD247, CD27, CD2BP2, CD302, CD320, CD34, CD37, CD38, CD3D, CD3E, CD3G, CD59, CD6, CD63, CD69, CD7, CD72, CD79B, CD82, CD83, CD84, CD99, CDK2AP2, CDV3, CERS2, CFLAR, CHCHD2, CHD1L, CHID1, CHMP1B, CHMP2A, CHMP4B, CHP1, CHPF, CHST12, CHST2, CIAO2B, CISD2, CITED2, CKAP4, CKLF, CLDND1, CLEC11A, CLIC1, CLMB, CLNS1A, CLPTM1L, CLTA, CLU, CMTM3, CNP, CNPY2, CNRIP1, COMMD3, COMT, COPB2, COPE, COPG1, COPZ1, COTL1, COX5A, COX6A1, COX6B1, COX6C, COX7A2, COX7B, COX8A, COXFA4, CPA3, CPPED1, CREB3L2, CREG1, CRELD2, CRHBP, CRIP1, CSF3R, CSNK1A1, CST3, CST7, CTNNBL1, CTSD, CTSH, CTSW, CUEDC2, CUTA, CXCR4, CYB561A3, CYBA, CYC1, CYTL1, DAD1, DCPS, DCTN2, DDAH2, DDIT4, DDOST, DEF6, DEPTOR, DERL1, DERL2, DERL3, DESI1, DNAJB1, DNAJB11, DNAJB6, DNAJB9, DNAJC1, DNAJC15, DNAJC3, DNM2, DOK2, DPP7, DRAP1, DSTN, DTD1, DUSP1, DUSP23, DUT, DYNLL1, DYNLRB1, EAF2, EBPL, ECH1, EDEM1, EDEM2, EDF1, EGFL7, EIF2S2, EIF3D, EIF3E, EIF3L, EIF3M, EIF4A1, EIF4G1, EIF5A, EIF5B, ELL2, ELMO1, ELOB, EMC7, EMP1, EMP3, ENO1, ENTPD1, EPRS1, EREG, ERGIC2, ERGIC3, ERLEC1, ERN1, ERP44, ESD, ETS1, ETS2, FAM117A, FBH1, FBL, FBXO7, FBXW7, FCER1A, FCER2, FCRL1, FDX1, FHL1, FKBP11, FKBP2, FKBP8, FNDC3B, FOXP1, FRMD4B, FUT8, FYB1, FYN, GALNT2, GAPDH, GATA1, GATA2, GATD3, GGCT, GGH, GHITM, GIMAP1, GIMAP7, GLRX, GLT8D1, GLUL, GMFG, GMPPA, GNA15, GNAQ, GNG5, GNG7, GNL3, GORASP2, GPAA1, GPR183, GPRC5D, GSPT1, GSTP1, GTF2I, GUK1, GUSB, GYPC, GZMA, GZMK, GZMM, H1-0, H1-10, H1-2, H2AC18, H2AZ1, H2AZ2, H2BC21, H3-3A, HACD1, HAX1, HBD, HCST, HDAC2, HDLBP, HEBP1, HEMGN, HERPUD1, HIBCH, HINT1, HLA-A, HLA-B, HLA-C, HLA-DMB, HLA-DOB, HLA-DQA2, HLA-DRA, HM13, HMG20B, HMGA1, HMGB1, HMOX2, HNRNPA1, HNRNPD, HOXA9, HPGDS, HPRT1, HSBP1, HSD17B10, HSD17B11, HSD17B8, HSP90AB1, HSP90B1, HSPA5, HSPD1, HVCN1, HYOU1, ICAM2, ICAM4, ID1, ID2, IDH2, IER2, IFI27, IFI27L2, IFI35, IFI6, IFITM1, IFNAR1, IFNAR2, IFTAP, IGF2BP2, IGFBP7, IGLL1, IGLL5, IL18, IL1B, IL4R, IL7R, IMPDH2, IQGAP2, IRF4, IRF7, ISG15, ISG20, ISOC2, ISYNA1, ITGB1, ITGB7, ITM2A, ITM2C, JCHAIN, JSRP1, JTB, JUNB, KDELR1, KDELR2, KDM5B, KHDRBS1, KLF13, KLRB1, KRTCAP2, LAIR1, LAIR2, LAMTOR1, LAP3, LAPTM4A, LAPTM4B, LAPTM5, LCK, LDHA, LEF1, LEPROT, LGALS1, LGALS3, LILRB4, LIMS1, LITAF, LMAN1, LMAN2, LMO2, LMO4, LRPAP1, LRRC59, LRRFIP2, LSM2, LST1, LTB, LY86, LYAR, LYL1, LYSMD2, LYZ, MACROH2A1, MAGT1, MAL, MAN1A1, MANEA, MANF, MAPKAPK3, MARCKS, MBOAT7, MCL1, MCUR1, MDH2, MDK, MEF2C, MEI1, MESD, MEST, METAP2, MFF, MGAT1, MGAT2, MGST1, MGST2, MGST3, MIF, MINPP1, MLEC, MLLT3, MLLT6, MPC1, MPG, MPP1, MRPL12, MRPL16, MRPL20, MRPL22, MRPL23, MRPL36, MRPL40, MRPL41, MRPL45, MRPL51, MRPL52, MRPS12, MRPS14, MRPS34, MS4A1, MSI2, MSRB3, MT2A, MTDH, MTHFD2, MTHFD2L, MTURN, MXD4, MYB, MYBL2, MYDGF, MYL12A, MYL6, MZB1, MZT2B, NACA, NANS, NAPA, NCF1, NCLN, NCOA4, NDUFA1, NDUFA11, NDUFA13, NDUFA6, NDUFA8, NDUFA9, NDUFAB1, NDUFAF3, NDUFB10, NDUFB11, NDUFB2, NDUFB3, NDUFB4, NDUFB5, NDUFB6, NDUFB7, NDUFC2, NDUFS4, NDUFS5, NDUFS6, NDUFS8, NDUFV2, NENF, NEU1, NFE2, NFKBIA, NFKBIZ, NHERF1, NIBAN3, NIPSNAP3A, NME1, NME4, NOL7, NOMO1, NONO, NOP10, NOSIP, NPDC1, NPIPB15, NPM1, NPM3, NPR3, NRBP1, NRDC, NREP, NRIP1, NUCB1, NUCB2, NUDT22, NUDT5, OAS1, ORC4, OS9, OST4, OSTC, P2RX1, P4HB, PABPC4, PARM1, PBX1, PCLAF, PDIA3, PDIA4, PDIA5, PDIA6, PDXK, PDZD8, PEBP1, PERP, PFDN4, PGAM1, PGRMC2, PHACTR1, PHACTR4, PHGDH, PHPT1, PHTF1, PIM2, PLAAT2, PLAAT3, PLAAT4, PLD3, PLPP5, PMVK, POLR1D, POLR2L, POMP, POU2AF1, PPA1, PPIB, PRDM1, PRDX1, PRDX2, PRDX3, PRDX4, PRDX5, PRDX6, PREB, PRELID1, PRKACB, PRKCH, PRMT1, PRSS57, PSAP, PSENEN, PSMA3, PSMA4, PSMA5, PSMB1, PSMB2, PSMB3, PSMB6, PSMB7, PSMB8, PSMC3, PSMD4, PSMD7, PSMD8, PSME1, PSME2, PSTPIP2, PTGER4, PTMS, PTRHD1, PTTG1, PTTG1IP, PYHIN1, RAB13, RAB32, RAB34, RAB37, RAB5IF, RABAC1, RACK1, RALY, RBIS, RBL2, RBX1, REC8, REEP5, RER1, RGCC, RGS1, RHEX, RHOH, RNF130, RNF181, RNF24, ROMO1, RORA, RPL3, RPL36A, RPL36AL, RPL5, RPL6, RPL7, RPL7A, RPLP0, RPN1, RPN2, RPS19BP1, RPS2, RPS24, RPS26, RPS27L, RPS3, RPS4X, RPS6, RPS6KB2, RPS9, RRBP1, RSL1D1, RTN3, RTN4, RTRAF, RUNX3, S100A10, S100A6, S100A8, S100A9, S1PR4, SAMHD1, SAR1B, SCAMP2, SCAND1, SCCPDH, SCFD1, SCIMP, SDCBP, SDF2L1, SDF4, SDHA, SEC11A, SEC11C, SEC13, SEC14L1, SEC24D, SEC61A1, SEC61B, SEC61G, SEC63, SEL1L, SEL1L3, SELENOK, SELENOS, SELENOT, SELL, SELPLG, SEMA4A, SEPTIN11, SEPTIN6, SERF2, SERINC3, SERP1, SERPINB1, SERPINB6, SERPINE2, SF3B5, SFT2D1, SH2D1A, SH3GLB1, SHMT2, SIL1, SLAMF1, SLAMF7, SLC1A4, SLC1A5, SLC25A3, SLC25A31, SLC25A4, SLC2A3, SLC35B1, SLC38A10, SLC38A5, SLC39A3, SLC39A7, SLC39A8, SLC3A2, SLC40A1, SLC44A1, SLFN5, SLIRP, SMARCB1, SMIM14, SMIM24, SMIM26, SND1, SNRPD1, SNRPE, SOCS2, SOD2, SOX4, SPATS2, SPCS1, SPCS2, SPCS3, SPINK2, SPINT2, SPN, SPTSSA, SRGN, SRM, SRP19, SRP54, SRP68, SRP72, SRPRA, SRPRB, SRSF3, SRSF6, SRSF9, SSBP2, SSPN, SSR1, SSR2, SSR3, SSR4, ST13, ST6GALNAC4, STAT1, STMN1, STMP1, STOM, STOML2, STT3A, STT3B, STX11, SUB1, SUMO2, SUN2, SURF1, SURF4, TACC3, TAF1D, TAGAP, TAP1, TAPBP, TAPBPL, TC2N, TCEAL4, TCEAL9, TCF7, TCL1A, TECR, TENT5C, TFDP2, TIFA, TIMCC, TIMM13, TIMM17A, TIMM8B, TKT, TLR10, TM7SF3, TM9SF2, TMBIM6, TMC6, TMCO1, TMED10, TMED2, TMED4, TMED5, TMED9, TMEM123, TMEM147, TMEM14C, TMEM167A, TMEM179B, TMEM208, TMEM214, TMEM258, TMEM50A, TMEM59, TMSB10, TNFAIP3, TNFRSF13B, TNFRSF17, TNFSF13B, TOB1, TOP1, TOR3A, TPGS2, TPI1, TPM1, TPM4, TPRKB, TPST2, TRABD, TRADD, TRAF3IP3, TRAM1, TRAPPC3, TRAT1, TRIB1, TRMT112, TSC22D1, TSC22D3, TSPAN13, TSPAN2, TSPO, TUBB1, TUFM, TXN, TXNDC11, TXNDC15, TXNDC5, TZMP1, UAP1, UBA5, UBE2G1, UBE2J1, UBE2L3, UBXN4, UFC1, UFD1, UFM1, UQCRH, UQCRQ, UROD, USO1, USP22, USP48, VAMP5, VARS1, VCP, VIM, VKORC1, VPREB3, VSIR, WARS1, WDR45, XBP1, YBX3, YIF1A, YIF1B, YPEL5, YWHAE, ZBP1, ZBTB16, ZBTB38, ZFAND1, ZFP36L2, ZNF22, ZNF331, ZNF385D, ZNF593, ZNF706, ZNHIT1, ZYX
Column: 41598_2025_93872_MOESM4_ESM.xlsx-1051_DEGs-Supplementary_Table_3_The_list_of_DEGs_between_different_cell_types

Paper: PMC11914642 (part 2 of 4)
